Paper: PMC5189935 (part 7 of 7)
Gene lists read by software from the paper's tables and supplementary files (Rummagene). Names were converted to human gene symbols, whatever the organism studied; row order is not kept.

Column: pmed.1002201.s015.xlsx-FDR_allSubtypes_05-geneSymbol
Caption: were more frequently mutated in mBC (n = 216) as compared to eBC (TCGA) (**S6 Table**)  FDR for enrichment of mutated genes in metastasis as compared to primary tumors.(XLSX)  Click here for additional data file
Genes (1567): MEN1 GJA8 MYLK3 PLEKHG4 PHACTR2 DOCK11 ANKRD30A TBC1D2 CHD2 PSD SIGLEC1 EYS PPP1R3F PTPRB UTRN COL5A2 NRXN1 CARD6 BANK1 ABCA13 ZFP92 VPS13A GAB4 TTC28 GYS1 KL FERMT2 PXDNL RASA3 SSRP1 TPO LPIN2 SETX ARID4A PXDN SYT6 EXOC6 ITPRID2 SLC35F5 BPTF DLGAP2 MYO16 EZHIP HIVEP1 RALGPS2 MMRN1 ARID2 DOT1L POLR2A FCAMR UNC5B NUMA1 SI ANKRD31 SLC44A2 GLI2 MUC5B LRRC8C SAMD9 DSG2 ELAVL3 PLTP AR TGM3 EPPK1 WDR17 PCF11 H3C8 COL6A6 PPARG TET3 MYH6 PCDHA3 FAT4 TBC1D2B MAGEL2 ITGA4 KALRN HDAC4 ELMOD1 ITSN2 WDFY3 PCDHGA3 ABCB1 PEX10 PALM3 NID1 FASTKD2 TOP2B NKTR ZNF182 SYNPO AKAP13 KLHDC7A TSHZ2 IL6R TLE3 SIN3A RASA2 PARD3 SMC1A PYGL TBP ITGAD RHPN2 TRPC3 USP48 GPR50 SALL1 ALMS1 TRPM5 HCN4 KIAA0586 CKAP5 SETD2 DLL1 ATRX NAV3 PCLO WDR24 COP1 SMAD4 SMG1 ADAMTS2 TBC1D9B SKAP1 BOC GRIK3 TNXB PI4KB ALPP MEGF8 KIFAP3 PLK2 IFI16 CNGA3 SYT10 HCK SAMSN1 ADGRB3 FAT3 ASPM FAM161B TRO OGDHL DCC CA14 ATP2A2 FYB1 PCSK5 BLM FRAS1 BCAR1 PNLIPRP1 DYSF BCL11B IRF2BP1 PLCL1 TAOK3 PC DNAH6 TSHR TCF12 PHC2 DNAI2 HIPK1 SCAMP5 ACAT1 ARMC8 MAP3K13 MED12L LCOR PLEKHG1 IRX4 ADAMTS20 IGSF9 DHX15 CPAMD8 KIF1C IQSEC2 UBR5 DCLK1 ERC1 ADGRL2 GRIN3A DPYD CAD KRT15 ABCC8 ITPR1 ERBB2 DGKK CCM2 KCNAB3 PODN OR10T2 KCNH8 SNX16 ATG4C TUBA1A FASN CPNE9 TRHDE FCRL3 IGHMBP2 SPEN CD2AP WDR36 KIF13A URB2 CXorf38 FGD3 ZMYND8 DENND4A PPFIA3 DNAH12 PCDHGA5 RPS6KA6 NLRP3 TBC1D12 ZEB2 HEATR1 FAM120C ADAM19 EGFL8 SPTA1 GCC2 MUC16 YTHDC2 PDZD2 COL11A2 EYA1 JAKMIP3 USP28 MUCL3 SMARCA4 E2F4 SLF1 DLG4 RUBCN LZTS2 FBXL7 FUS TARBP2 MAP2K7 TSPYL2 COL27A1 DOP1A KCND3 LYST ZNF536 FBN1 CORIN ROBO3 FAM186A BACE2 PCDHGA9 CNOT1 MDN1 CIT CELSR1 IARS2 IL12RB1 GTF2IRD1 HCFC1 APBA2 A2M SLC6A13 NPC1 TRIOBP ZFHX4 NFE2L3 CYP17A1 RAB3GAP2 TCOF1 TEP1 CNGB3 CFAP100 UNC80 ABCC4 COL22A1 VGLL4 TAF1L CUL4A CCDC82 PRKCI PTGS2 MED24 DNAH10 LRP12 CDCP1 VWF PARP8 RBM26 USP7 PTCH1 YME1L1 AP1G2 NOS3 CEP76 KCNS3 CEP290 PRKDC TBX22 LRCH2 NR3C2 SPTBN2 FMNL3 SF3B1 CNTN6 PDSS1 CHML ERCC6L UBR1 CUL7 PRAME MIOS AKAP9 SEMA3D EXOC1 TRAK2 ZNF142 UBE4A FBN3 ZAN WDR5 FRY ATP2B1 GRIN2A CILP2 NPHS1 ZNF174 OPA1 JMJD1C DNAH17 ZNF300 LRP1 ERCC6 MON2 BAZ2B ARHGAP6 ARFGEF3 LVRN STAU2 SLC37A1 SEC24A AKT1 DCHS1 PDE8B BTN1A1 VAC14 TG CRNKL1 TSHZ3 BCORL1 ZFHX3 GIGYF2 ILDR1 GRID2 SLC4A2 TEX15 ACAN CHD4 MYB SLC6A5 DOP1B DOCK1 HEG1 GALNT11 MAML2 DISP2 COL18A1 EML6 ADAM29 WDR33 RXFP1 TRRAP RGL3 L3MBTL4 TRPC5 ATP11A FLG2 QPCT MXRA5 TAF3 MTOR GPR179 GTPBP3 IGF2BP3 TUT4 IQSEC3 FLNC DCTN4 ZHX2 EGFR RYR1 USP11 MCF2L2 BMP2 NWD1 THOC2 CEP120 LMO7 WDR43 ARHGEF2 TTN HERC2 FBN2 FAM47C NUP155 SDCCAG8 TPTE TTLL5 IGF2R SERPINI2 ZNF512 ZNF638 FN1 PKD1L2 RYR3 KIT SDK2 DIS3L2 SLC44A4 RIPK4 GPS2 SCN3A ARID1B CACNA1F AKNAD1 NOP14 PTEN PLEKHH3 CCDC102B PRUNE2 VPS13C ATG2B OR8K3 EGFL6 OR2T11 NEFM PDE4B MYOF TCF20 PHLDB1 SNTG1 FLRT1 PCNT LCT ZNF616 CWF19L2 DDB1 MSH4 PIK3CG APC TRANK1 DOCK7 MPHOSPH8 RERE PLA2G4A SPEF2 ITSN1 ABCB5 CCDC88B DCHS2 ESYT1 PTPRQ HDGFL2 HIVEP3 FAM135B LAMA2 MYH1 COL12A1 SYNE1 SPEG PIP5K1C RELN CDC6 PLXNA3 ATAD2 NLRP9 OTOA PIK3CA SMG7 SACS GPBP1L1 ANO9 ALOXE3 LOXHD1 PRKD2 SH3TC2 FER1L5 ARHGEF12 SLITRK2 IFIH1 MYH7B NALCN NR2E1 STAG2 PIGR SIGLEC12 SMC5 ADCY4 SVEP1 EDA2R MCTP2 PLXNB3 PKD1L1 CHD8 SLCO6A1 VPS8 POLR3A TNRC18 FOXA1 SPTAN1 MYBPC1 PTGS1 TUBA3C CUX1 ZNF711 CRYBG3 VWA5B2 ADAMTS16 ZFP36L2 ECPAS SMO RALGAPA1 OSBP ERBB3 DPPA2 ZNF41 FGD6 LASP1 ADCY2 PAM LAMA5 RANBP6 PAX5 NUMBL FHAD1 CFAP36 EHD1 FMN2 LIPI DST CRY2 PKP2 DOCK3 PNPLA3 CAMSAP1 HSPG2 ANKRD11 USP29 ANKRD30B GPRC6A TUBGCP5 DCAF12L2 NACAD HIPK2 HDAC9 IGSF10 GREB1L SIM1 MINAR1 PRPF6 NBAS CUBN ASTN1 TRIM41 POGZ COL7A1 MAGED1 PRDM9 MUC17 FANCD2 PIK3R1 WNK3 TRPM7 FZD2 EDNRB NOTCH2 RSRC1 MDGA1 RIF1 NAGK MBD6 FBH1 TLN2 KCNA4 CCNB3 FREM1 CSPG4 SQSTM1 EPHA7 ATP7A EIF4G3 VPS54 DMD CNTN5 PTCD2 EXOSC10 FRYL NLRP11 ATP2B2 TRIP12 RAD54B RCOR3 ESR1 LHCGR NLRP7 PIK3C2B GABRG1 RBBP8 PI4KA PDE3A F13A1 C7 ASXL2 ADCY10 MAP1A PTPRD PLXND1 TBC1D4 MEFV KEAP1 SLC25A32 KDM6A CCDC148 LRRC8B ARID5B BACH2 GUCY1A2 CAVIN2 ROCK2 COL11A1 PCNX3 PCDH19 MZF1 ATAD5 ERBB4 PDE4D CEP170 PCDHGB6 PRKCB F5 CHD1 KIF5C DNAH7 TBC1D8B DDX56 NELL1 ATXN7 CFAP65 NIBAN1 WNK1 RIPOR2 PKHD1L1 OSBPL3 NEBL KLHL13 ARRDC2 BIRC6 SACK1C PRG4 STK10 CPS1 RPS6KC1 OR10H2 STXBP5L KIF6 ADGRL1 ZNF687 SFI1 SLC26A7 H3C2 NOTCH4 ZMYM6 VSIG10 ZBTB11 WDFY4 DDX60L C10orf71 DOCK8 RAB3GAP1 ABRA ACCSL CSMD1 BMPR2 TBCD DZIP1 PPP1R15B GRIA4 SPTB MYO9B DCLRE1A FREM3 ETAA1 PLXNB2 TP53BP1 ZNF592 IL17RA TLR7 CTCF PMS1 WASHC5 ZFYVE9 MAGED2 NHS MAP2K4 MSH3 RLIM RUNX1T1 CEP192 SYBU EMSY MIA3 FREM2 C2CD3 PHF3 DENND5B KIF1A BTBD7 ZFHX2 TRPM2 COL6A5 DNAH8 PKHD1 OPTN TP53 SETDB1 LAMC1 RP1 TNC ZFP28 PKDREJ ANK1 PTPRM IL23R CARD11 DPP8 TP53BP2 ABCA4 ATP1A2 ATP8B1 WDHD1 PROS1 FNBP1 ANK3 ZNFX1 PLEKHG2 PIAS2 MLLT10 FAT2 PLXNA4 COBLL1 COL4A5 FOXO4 RXFP2 SCN5A DHX16 GLIS3 DMRT1 MYO15A CNTN1 CTNNA3 USH2A TDRD6 TMC1 UBN1 REV3L LRRC7 AASDH SEL1L3 PMFBP1 TAX1BP1 ITGAX SLFN12L ASH1L DAAM2 FBLN1 UBR4 METTL3 WDR11 CSMD2 C2orf81 DCAF12 MARK1 MORC1 JAK1 ARID1A MID1 AFM MMP8 ZMYND11 SMC4 ADARB2 CNKSR2 PRDM6 BLTP3B SMARCC2 EOMES NDRG3 LAMA3 ARFGEF1 SLC7A13 TTC3 MAP1B KIRREL2 TSPOAP1 THAP9 TOGARAM1 NIPBL PARP14 SLFN13 SLTM ANO4 ZNF549 PCDHA5 TBCCD1 MFAP3L PIGO IRS4 RAB11FIP1 PALB2 ABCB7 STK31 AKAP6 FLNA RTTN ZNF644 NECAB1 PTCHD3 CYBB SULF1 NUP133 TNNT3 TBX3 CHRNA4 AIFM1 LRBA PRPF3 PCDHA12 SRRM4 UBASH3A CHD3 LGI1 ZNF469 NUP210L CFAP57 LRRC1 ZBTB38 AFF2 FAM124B TCHH STS TNRC6A PLEKHH1 MYOM3 SHOC1 TSC2 ATRNL1 PCDHA10 PRDM1 COLEC12 MYH15 SPP1 TCIRG1 ZNF207 NID2 GLDC SYNM ADGRE3 DLGAP4 MYH13 MRGPRX4 OR10Z1 NOL4 KANK4 GRM5 AKAP12 ADCY6 ABAT MKI67 DNAH9 CCDC93 PRKG1 ADCY1 PRKCH PCDHB15 DDR2 FAM47B KIAA1210 SMURF1 TMEM132D BRCA2 NLN EGFLAM CAPN8 ANO8 GATA3 RUVBL1 SLK RAI2 CEP250 SLC5A6 OR5M9 PCDH15 MAMDC4 OR8I2 OSBPL10 PLCG1 CD3E DDX53 NCKAP1 ADGRF5 PCDHGA10 BMP2K CLMN IREB2 MYH4 MST1 LRRIQ1 GRHL1 TUT7 NUP205 CARD14 HEPHL1 PFKP ABCC9 HTATSF1 PLEKHG4B DZIP3 GON4L ZNF335 VPS13D CACNA1S EHBP1 LUZP1 NUP188 FLG CTR9 SCN9A NR5A2 AHDC1 EPHB1 BLTP3A SLC6A15 PARP1 MAGI1 KLHL18 DCAF8L1 ERBIN MARF1 MYOM1 ZNF845 SLCO1C1 COL15A1 ADGRG4 GARNL3 ANKRD12 TSC22D1 ADAMTS13 ACIN1 ZNF587 DGKI DHX38 ARPP21 SLC22A2 SCN11A FLNB HECW2 MYO7B DEPDC5 PKD1 OBSCN POLQ MACF1 KLF4 TRERF1 AP3B1 BRD10 RARS2 RAD51AP2 EP300 IFT80 USP42 ALG6 NBEAL1 ANKRD17 TRIM58 NOD2 WDR64 SV2A DLG5 MAP3K15 SMARCA1 UPF1 CALR PDZD8 PBRM1 USP40 UNC5D CHRNB2 PAPPA2 STAT4 OR5T1 CTNNAL1 HUNK VRK2 MAP3K1 USF3 GOLGA3 RYR2 TRMT5 LTBP1 NTRK2 CDH12 PDE6A RAPGEF2 CASK EIF4ENIF1 CHRM1 CHD7 RB1 ANKFY1 HSP90AB1 TJP1 TGM1 BMP3 BRAF ZFAT RPGR RNF31 ACLY CD180 HEATR5A KRT6A MED23 NASP NOTCH3 ALK LZTR1 ZNF552 SEC23IP CCDC80 OSBPL1A PTPRK FOLH1 KIF25 XIRP2 MAGI3 DDX52 EFHC1 FAM135A FNBP4 ZNF268 LRP2 FSIP2 USP9X ADAMTS9 DCLK2 RASEF DHX30 NRK EDC4 CARMIL3 PHACTR3 EIF2AK1 FOXP1 SLC8A1 BLTP1 IQGAP1 TMC3 GATAD2B HSP90AA1 MYO3A CENPE CLCN5 KIFC1 PTPN13 AHNAK GEMIN4 CCDC141 POLA1 EXOC4 DSCAML1 H1-4 THSD7B MYL5 SPTBN4 EVPL NCOR1 ATR ATM AKAP4 CLIP2 A1BG SEMA5A NOSIP CARD10 GRM3 PEG10 ATAD2B WDR47 FLII PDE4A EML3 F8 COL5A1 KIAA1217 PPP3R1 COL17A1 PLPP5 CLCC1 CASZ1 MMP16 NOM1 OR2T34 FNDC1 KCNK10 KLKB1 SLC18A3 TUFT1 APEX2 COL21A1 LPA SCMH1 APOB PLEKHH2 PPP2R5D SUPT16H ZNF157 NINL ZKSCAN1 IL18R1 CDH23 AP2A1 NRXN3 NDC80 CLDN10 KCP UGGT1 MRTFB ANK2 TDRD9 ZNF776 ZCCHC7 GGNBP2 ROR1 CACNA1G RASGRF1 CACNA1C CYRIB STAB2 THAP7 PCDHA11 SLC30A6 TNFRSF21 VPS11 ETV5 GUCY1B1 FHOD3 L3MBTL2 GJA10 COPA EEF1A1 GPAA1 HIP1 BARD1 HNRNPU ZNF292 ZNF19 RIC8A WTAP KRAS BSN LRTM3 PORCN IGSF3 MICAL3 NDN MYO10 GABRA1 P2RX2 SLC12A3 ASXL1 FER1L6 DNAH11 SLC12A1 CGN DNAI7 NECTIN3 ABCC1 BTAF1 WWC2 APAF1 LIG3 TCEA3 CPLANE1 TTC21B FCGBP ACACA CIC CELSR3 NUDT12 DOCK9 PTPRR CMYA5 SHANK1 IPO8 CNTNAP5 VPS13B PRR12 PCDHA7 PNLDC1 SPHKAP PLXNA1 TCF7L2 SNAP25 PLCZ1 BCL9 MARCHF10 GTF3C1 COL4A4 BTRC CPD TSC1 KPNA1 SVIL ABCA9 FAM47A CRB1 NEK5 SENP7 NEXMIF GP6 ALDH1L1 SORCS1 ARHGAP5 AHNAK2 NBEA LRRK1 NEB VCAN LRRC24 SLC19A3 MUC6 SEMA5B DNAAF9 PAX3 USP33 PDZD7 DNAH2 CDKN1B NCF2 KCNA5 EML5 TERB1 SKIC2 MAST1 SPOCD1 DNAJC1 ABCA12 DNAH1 ANGPT1 EPRS1 CD163L1 AKAP11 ADSL LRIT3 ZSWIM4 SCN10A HYDIN AFDN CACNA1H TRPS1 RNF113A CASS4 TRPM6 ZNF716 SLC25A13 CEP295 MYH11 MTREX GRIK2 RSAD2 YLPM1 FNIP2 BRD8 NLRP8 KATNIP TNRC6C B4GALNT4 ZMYM3 TMEM132C PIK3AP1 RORC RFC1 CEP350 ANO1 PCDHB2 CNTNAP4 CACNA2D3 ADGRB1 VSIG10L PLEC MYH8 PSMD3 DNHD1 MECOM ABI1 KCNU1 KDM2A USP34 UNC13A HUWE1 RREB1 SPATA13 CFH DDX60 GRM1 HEATR5B ADCY8 NRP1 ADGRV1 ADCY3 LMTK3 FANCI SCAPER SCN7A LINGO4 CEACAM18 MUC4 OBI1 LTBP2 RBM10 CHD9 HMMR OR5W2 TRIM55 NRCAM BTBD17 CSRNP2 CLIP3 DYNC2H1 CATSPERT SRCAP MYCBP2 DCAF6 CHL1 H2AC20 SETD1B UACA MASP1 TPP2 CLTCL1 DRC5 FZD8 PEG3 AGGF1 VCAM1 TRIP11 SP9 ZNF714 ZC3H13 LRP4 WDR87 ZNF304 CDH1 RBM39 CBFB SYNE2 CACNA1E NES DNAH3 POLR1A NCOA6 IFT122 TPR IGF1R HMCN1 SCARA5 ABCA5 KIAA1755 TF COL4A6 CLIP1 CSMD3 DRC7 FBLN2 SIPA1L2 SERPINC1 EPHB3 ZNF814 LAX1 SAGE1 SREBF1 TLN1 YEATS2 RIMS2 CYP3A4 MLH1 PTPRG LCA5L CAND2 KCNV1 PLCH1 MAN1B1 UBE3A USO1 HTT RNF213 TBC1D8 MGA MCM3AP DIDO1 TMEM131L ATP8A1 SCRIB FSHR BCAS3 IQGAP2 HEPH PASK NCOA1 TEX2 SACK1G SP3 MGAT5B NAV1 ADAMTSL3 CTNNA2 COL20A1 FGG SNRK ATP2B3 NAV2 OR52N2 PHLDB2 MTRR DSEL SEMA6A ZRSR2 FAM120B SHROOM4 DYNC1H1 TTF2 CDH8 DNAJC2 PREX2 XPO1 ADAMTSL1 PCDHB4 PRDM2 SLU7 NIN ZNF671 DNAH5 RBBP6 PATJ MYH7 RGS3 DSP SANBR TMLHE APP MCRS1 TCHHL1 IGFN1 PLCB2 MYO5A BRWD3 PDZRN3 RUVBL2 MAP4K3 STAG1 ZNF831 LRRK2 OTOF SUPT6H ABCF1 TAF5 NUP98 ADGRG6 STT3B ZNF546 EHBP1L1 TMTC1 COL9A1 CRTC2 CDH18 PRPF19 SEZ6L CTTNBP2 SLC45A3 RC3H2 EZH2 ZDBF2 CATSPERE UTP20 DMXL2 RIMS1 KCNT2 TNFRSF6B PSME4 NF1 COL6A1 ZNF236 CPA6 DMXL1 MGAM IBTK TECTA BAHCC1 ATP8A2 MYOM2 NRG1 MED12 DNAJC13 ZNF77 AGRN SP4 FGA FILIP1 CACNA1I HERC1 ZNF600 LGR5 RBBP7 ULK4 CD1E CCDC88A THADA KIF5A PLG UNC13D MAST4 MAP4K4 TET1 PCM1 ZFPM2 SRRM2 HAS2 GNPTAB FAT1 DNAH14 MED13 CROCC ARHGAP21 ERN1 IQGAP3 OR8B12 SEMA6C NPAS4 FBXW7 CSPP1 MEGF6 RB1CC1 RAPGEF6 OLFML2B PLS3 ST18 HCN1 LRP1B ZFP36L1 EARS2 ALS2
